Gene lists read by software from the paper's tables and supplementary files (Rummagene). Names were converted to human gene symbols, whatever the organism studied; row order is not kept.

Genes (28): ALK BRAF CDKN2A DDR2 DNMT3A EGFR ERBB2 EZH2 FGFR1 FGFR2 KEAP1 KRAS MAP2K1 MET MYC NF1 NOTCH1 NRG1 NTRK1 PDGFRA PIK3CA PTEN RET ROS1 SOX2 STK11 TET2 TP53
Column: v1.xml-Table_1-Gene

Paper: PMC5712844
